Source: Rummagene, which extracts columns of genes from supplementary tables. Genes are given as human symbols even where the study used another organism, and not in the table's order.

Genes (753): YBX2 RTL8A HES4 ACTR6 TSC22D3 ITPR3 DHRS7 DSCC1 CSAG3 GINM1 VOPP1 HMOX1 GINS1 MOSPD1 SIGMAR1 WDR45B FUCA1 TELO2 CASP4 TROAP EMP2 RGL1 SGK2 MAPK8 ZNF511 RELB CCNYL1 MED23 H2AX H1-10 B4GALT2 GCNT1 ESPL1 CYB5R3 PJA2 EIF5AL1 SERF1B CCN2 MVB12A DYNLT1 CLN6 TYW3 GON7 HIRIP3 H2AC8 DOK4 HEG1 TMEM250 NDE1 ACOT7 EFEMP1 SERPINH1 CAVIN1 DAG1 WASL SMPD4 CENPH H2BC14 RAP1B IL18 MELK RFC2 MXD4 STRN GPX2 TXNIP TANK TNFRSF1A TCEAL9 H3C8 YPEL5 HJURP VAV3 SEMA3C PLK2 TMEM11 SAT2 NUDT7 POLR1G H4C15 ARRB2 TOMM7 GAS2L3 TNIP2 SLC2A4RG ASS1 SFN MDC1 ZNRF3 ANKRA2 THUMPD1 PAQR4 GPR107 H4C14 PEX11A UBE2H RNF126 RAD51 FOLR1 CACNG4 EPAS1 THSD4 IQGAP3 ABTB2 H2BC26 ACSM3 ACTB RIDA B4GALNT1 TENT5B CCN1 ATP2A2 GDF15 POLE PIMREG COLGALT1 ERICH5 ANKRD1 BDH2 WIZ GAN MFSD12 TRIP13 H2BC17 DEPDC1 HROB RNF13 ZBTB6 SMAD6 PDCD4 PSD3 NCAPD2 H4C2 TUBA1B BRI3BP MPP7 H3C11 POGLUT3 RECQL4 MCM4 SLC7A5 ARSB TEDC2 GRK6 NUDT12 SLC46A3 GMCL1 ARL3 IMPACT ZMAT3 SACM1L AMY1C SNAP23 CENPO CHTF18 RHOV COPA CDC25B RARG DGCR8 DTYMK THBS1 LDLR H3C7 HGH1 TICRR H2AC18 FANCA WDTC1 VAMP5 PTGES3 S100A11 GNAQ TUBB6 RIPOR1 ANLN RAPH1 E2F1 SLC40A1 TK1 H2AC25 MCM5 MYH14 CDC42SE2 XRCC3 ARL2 RASA2 RILP LMBR1L VPS36 MT-ND4L ARPC1A H1-5 TONSL YWHAE NUDT8 VPS37C CTPS1 TMEM52B CENPF GARRE1 SRGAP2B LMNB2 PSCA MIER3 UBE2D4 KIFC1 ABCA3 H3C4 FAM111B XRCC2 ZNRD2 DDX11 JUN CDC45 AEN HAUS5 AMZ1 CALM2 ANOS1 ATP6V0E1 H4C3 LAMTOR1 WBP1L H2AC16 APOD TRAF2 EBNA1BP2 GDE1 RIPK3 TOB1 SPC24 RUVBL2 RNASEL ADRA2A TPM1 CBY1 NCAPH2 ICAM1 CDK7 NGRN HMGN5 AGR2 KLC2 HMGA1 SH3GL1 CHAF1B NTN1 ZNF322 FASTKD5 TMEM150A FAM78A RNF128 SH3D19 C2CD4A PHF19 EMC9 DTL H2AC13 CMTM4 UBXN4 CCDC86 SHROOM3 SLC19A2 PBK UBE2T ENPP4 NME2 H1-3 SULT1A2 CENPM ARHGAP18 GTSE1 FTL PRC1 ADD3 GTF2B CHCHD3 TOP2A DEPTOR AP3M1 OSR2 RPL34 EPHA2 MASTL CCNF GALNT3 PFKM BLOC1S5 QSOX2 H2AZ1 HDAC6 RAB1A RCN1 H4C6 SLPI CFD H3C15 TMEM65 IDH1 H4C8 TWF1 KLHL24 BNIP3 SLIRP CASTOR1 H4C9 UPP1 H4C5 TMEM130 LAMTOR3 GPX8 CCNE2 TRMT11 VASN POLA2 RGL2 RTN2 DDIT4L MAP3K14 ECE1 MCM10 TNNT2 FPGT CDCA7 ZNF185 KIF1C CDC25C ARRDC3 CSAG2 CFL2 NCK2 MYO1C CDK4 CASP3 DEMA1 MYBL2 HIBADH KIF5B CDT1 SUCLG2 ING4 EBPL TYMS TMCC1 RRM2 FLNA MPV17 H2BC21 SAMD4B SMG9 DHFR CDK16 MARCKS ASF1B WASHC4 EPN1 FOXD1 YES1 ERP27 CYP1A2 H4C12 DOT1L ARMCX6 CHST3 IGFBP4 KYAT3 DCPH1 NBR1 CDC25A EPHB3 H2AC7 STIL RAB8B TMEM87B SPAG5 CPNE3 CTSF ARHGAP19 TEAD1 MAP2 OAS3 H2BC15 GTF2E2 CDCA4 HAUS7 TNFRSF12A PAK4 GJB3 H2AC4 SLC25A28 KIF23 SLC66A3 S100P MAL2 UNC13B RPS13 PLAAT4 CENPU ZDHHC12 PCBD1 CHAF1A SORT1 CASTOR2 CMTR2 RAD51AP1 KCTD18 PTK7 TOMM40 VAMP3 RNASEH2A ATP6V1B1 H2AC14 FHL2 PCMTD1 POFUT1 ENAH GSTA4 LRRC45 DMTN CDCA3 TPM4 UBALD2 GINS2 NSD2 H2AC17 SLC25A22 SERPINB1 FLRT3 H2AC11 WSB2 WDR62 SLC7A1 H3C10 SAMTOR POLR2M ADAM9 MYO1D EFNA5 CTXN1 TLNRD1 E2F2 VAC14 MMD IGF1R ASTE1 BIN1 QSER1 AKT1S1 UBE2C RRP9 PIR MX1 IER5L LRRC8A MCM7 MUC15 AURKB BCS1L EHD2 KRT80 SHISA9 SPTLC1 TACC3 CDC6 H2BC9 VPS41 BSPRY CRYM H4C1 ZFAND6 FAAH2 HOMER3 H1-4 H2BC18 EFR3A CRABP2 SESN1 FKRP TC2N PHLDA2 H2BC13 SCARA3 PCNA ADCY3 TUBG1 FBXO33 H3C12 RAB12 DCP2 SLC38A1 H4C11 MKI67 WASHC5 CDKN2C ID4 PLAU LIPH KIT SLC25A36 GAGE2C IRF9 CCDC28A LIG1 STYX CLSPN SMC4 H3C14 IBTK BUB1B MYL9 NT5DC2 BCAS1 H4C4 H2AC15 OAT PLOD3 RAB38 PLK1 PTTG1IP CIT MYC ZNF367 MAGEA2 YDJC ITM2B SLC49A4 PTTG1 GCA H3C3 GPLD1 HRAS ST13 OIP5 BCL2L2 RGS2 CDCA8 KIF18B PPP1R14C POC1A INCENP ADAM10 ETV4 FBXL3 FOXM1 TMEM45B LYPD3 TPT1 UCHL3 FANCG HGD C14orf119 SH2B2 SPAG9 MTFP1 UBE2S SAPCD2 SYTL5 NECAP1 KDM7A BIN2 AASDHPPT NEFH H2AC12 OCEL1 H2AC20 FBXO6 MAPRE2 ARHGAP11A GPX3 DNMT1 ATG4D FAM217B ECT2 ICMT HADHB ZMIZ2 HASPIN COL9A2 TSEN34 PRKACB TAGLN H2BC3 ALDH3B2 MBIP GABRE SULT2B1 PTH1R EXO1 EBP CDC20 TIA1 SMARCAD1 RNMT CCND1 F3 FEN1 TMPO STX12 C9orf40 KHSRP CFL1 OSGIN1 THOP1 H2AC19 TMEM170A COPS7A CREG1 GLUD2 MCM3 ULBP2 MMUT CNN2 AASDH MET SUMF2 TPMT ADM MSH6 CNTROB ARFIP1 NDC80 PRR11 ZDHHC9 SLC35D2 CTSH DIPK2A MICA SMTN MAGED1 SAT1 KIF4A MGST3 TMEM135 SPTSSA KIF20A GOLPH3L POF1B SACK1D ABCC2 H4C13 AFAP1L2 TCFL5 MCM2 ANKRD54 ATG4A H2BC11 SNX18 CRIP2 CHIA S100A9 NCAPH SELENOP MAPKAP1 EXTL2 SULT1A3 SKP2 TXNDC5 CCNG2 SRD5A3 PEX10 LRIF1 COQ2 SLC10A3 DIAPH3 CAB39L PPP1R3C TUBB4B BNIPL ATP8A1 NFKB2 ORC1 TPX2 H3C2 CDC40 CDS1 ACD H2BC5 H1-2 HOXB8 NPNT DUSP10 FGFRL1 NET1 SCPEP1 CDC42EP3 BAAT TMPRSS11E NUDT15 SCUBE3 FSCN1 RAB3D INPP5A UHRF1 H2AC21 E2F8 AMD1 IL6ST NCOA3 TEDC1 SUV39H1 PKMYT1 CTNNB1 SUN2 COPG2 WDR76 RTL8C RGCC ATG9A CYP2S1 GOLM2 AP5M1 CEP89 TSPAN6 ERLIN1 ZNF224 HMGB1 ZNF385A IFITM3 CCNA2 TCEAL1 SH3BGRL PTER H3C13 MAP3K6 TNNC1 CCND3 SPRED2 BIRC5 PROS1 IRAK1 TP53INP1 CHEK1 TMEM181 CDCA5 IGFBP3 CCNB1 PRIM1 UNKL SAMD1 TCF19 GSKIP CSRP1 C2CD2 CS FNDC10 NRM SLC24A3 DDR1 CRYZ DDIT4 EGFR GJA5
Column: CAS-112-703-s003.xlsx-Sheet1-Unnamed_7
Caption: a difference of >2 fold in Calu‐3 and NCI‐H2342, respectively (Figure 4A and Table **S1**)  Table S1  Click here for additional data file

Genes (274): DCP2 MGST3 NECAP1 H2AC7 RNF126 MTFP1 RRP9 UBE2D4 CCDC86 H2AC25 SUMF2 UPP1 RTL8A RTL8C MFSD12 AEN ING4 MPV17 RAD51AP1 CLN6 RFC2 LDLR SAPCD2 DDR1 EPN1 SACK1D STX12 H4C15 RIPOR1 TEDC2 KIF5B WBP1L ZNF367 MBIP GINM1 SLC19A2 AGR2 ZNRD2 KRT80 CDS1 COLGALT1 CCDC28A ECT2 ITM2B ERLIN1 OAT DAG1 DOT1L MAP3K14 CCN2 PTTG1IP HAUS7 MICA VAC14 HGD TOMM40 LRRC8A POFUT1 YPEL5 PRC1 NUDT8 HOXB8 CASTOR1 NCK2 TEAD1 PHLDA2 IRAK1 H2BC26 ANKRA2 TPM4 H2AC14 ACOT7 CASP3 PFKM TNIP2 SGK2 UBE2S EBP PBK WDTC1 BDH2 SLIRP SLC49A4 ATP2A2 H2BC3 GPR107 ENAH DUSP10 CDK16 DYNLT1 ARRDC3 KHSRP GON7 IER5L UBE2H ZNF511 MET H3C2 PAK4 TMEM11 DGCR8 CALM2 TNFRSF12A H2BC14 NBR1 CTNNB1 GPX8 KIF23 FTL GOLPH3L RGL2 DEPDC1 CTPS1 TRIP13 ARPC1A RAB3D CENPM CCNG2 TUBG1 DTL NT5DC2 H2AZ1 PLAU H2AX SIGMAR1 CDC25A CCN1 SH3GL1 CFL1 C2CD4A ERICH5 FHL2 EPAS1 TUBA1B CTSH ATG9A YES1 B4GALT2 NCOA3 FUCA1 MCM10 CTXN1 PIR WIZ SLC25A22 ARSB EPHA2 PCBD1 CDC6 TMCC1 FGFRL1 CRABP2 CS HMGB1 CREG1 VAMP3 SAT2 LAMTOR1 NPNT UNC13B GALNT3 SAT1 CFL2 TXNDC5 NUDT15 SLC7A1 SUCLG2 RARG RAB38 COPA PDCD4 ST13 KLHL24 ARL2 ZFAND6 ANLN TPM1 TC2N MAPRE2 SLC7A5 MXD4 UBE2T SLC38A1 YWHAE BSPRY CYB5R3 FBXO33 DOK4 THOP1 F3 CASP4 LMNB2 CDC45 C14orf119 POLA2 H3C14 H2AC19 SAMD4B CDK4 RAB1A QSOX2 RAB12 DHRS7 HMGA1 ICMT THBS1 MYO1C TMEM181 CHCHD3 GDE1 ZMIZ2 IL18 VAV3 S100A11 DEPTOR XRCC3 INPP5A SLC40A1 SPTLC1 CRYM QSER1 AKT1S1 VOPP1 TEDC1 WDR45B ZNF185 BCL2L2 SFN FLNA EBNA1BP2 ACTB ADD3 CCND1 GMCL1 MYC TNFRSF1A UCHL3 CMTM4 ADCY3 ASS1 HASPIN BCS1L IL6ST HDAC6 H2BC13 RCN1 STYX CCND3 WASL CBY1 BCAS1 TOMM7 ZDHHC9 HMGN5 BNIP3 PTGES3 KLC2 HRAS CNN2 POLR2M COPS7A GJB3 E2F1 CDC42SE2 MCM7 POLR1G ETV4 NGRN H4C11 ADAM9 TOB1 CAVIN1 TWF1 ATP6V0E1
Column: CAS-112-703-s003.xlsx-Sheet1-Unnamed_15
Caption: a difference of >2 fold in Calu‐3 and NCI‐H2342, respectively (Figure 4A and Table **S1**)  Table S1  Click here for additional data file

Paper: PMC7893990
